Source: Rummagene, which extracts columns of genes from supplementary tables. Genes are given as human symbols even where the study used another organism, and not in the table's order.

Genes (55): DLC1 DUSP2 YAP1 DSC2 KLF4 RAB22A SCAI EGLN3 DGKB SOCS2 HIPK2 USP28 LHX6 DIP2C PDLIM2 NF1 SUFU FGFRL1 ZBTB4 MGAT3 CADM1 PTPRD TXNIP SFRP1 CPEB1 ACTR3 CCNG2 SIRT1 TFAP2A SPINT1 TPM1 PTEN TJP1 MIA3 CALN1 RASSF4 CDKN1B VASH1 TCEAL7 CBX7 DLEC1 MTMR3 PDCD4 BMP2 DENND2D SOCS3 B4GALT3 TGFBR3 RASA1 STARD13 HOXD10 SATB2 BTG3 DUSP16 SMAD7
Column: 12943_2024_Article_2081.nxml-Table_1-Target

Genes (20): SUV39H2 CHL1 MMP11 ID4 SOX4 PDGFB YAP1 PAK1 AXL VAV3 MMP2 SMAD2 EGFR GRK4 FOXP4 ITGA6 MARCKS CCL18 PBX3 DNMT1
Column: 12943_2024_Article_2081.nxml-Table_2-Target

Paper: PMC11334467
